Paper: PMC10802074
Gene lists read by software from the paper's tables and supplementary files (Rummagene). Names were converted to human gene symbols, whatever the organism studied; row order is not kept.

Column: 12885_2024_Article_11859.nxml-Table_1-Gene_Symbol
Genes (59): DNAJB4, PLOD2, GASK1B, HOXB6, PSG5, DYNC1I1, NCKAP5, B3GALT2, ERCC6, INKA2, PSG9, KCNK6, ENC1, ITIH3, EAPP, HOXB3, LIF, EGF, MT1M, KCNJ15, P4HA2, MCAM, SALL2, GADD45A, BDNF, LIME1, RPL7, PDE11A, SERPINE1, GPR88, NEDD9, SLFNL1, TFAP2A, CD9, SYT7, CAMK2N1, LRP2, HOXB7, HGD, INTU, EPGN, SHOX2, ZNF692, RIMS1, FZD7, GRIK2, C8orf34, PIDD1, SLC5A3, PITX2, ALDH1B1, KRT18, CDH6, ANKRD1, TBX15, TMEM119, NRXN3, MNMIP1, MAPK8IP3
